Paper: PMC12278642 (part 1 of 3)
Gene lists read by software from the paper's tables and supplementary files (Rummagene). Names were converted to human gene symbols, whatever the organism studied; row order is not kept.

Column: 12964_2025_2361_MOESM1_ESM.xlsx-protein_DE_A375_secretome-GeneName
Genes (1677): A2M, AAMDC, AARS1, AASDHPPT, ABCE1, ABCF1, ABHD11, ABHD14B, ABRACL, ACAA2, ACAN, ACAT1, ACAT2, ACBD3, ACIN1, ACLY, ACO1, ACO2, ACOT2, ACOT7, ACP1, ACP5, ACTB, ACTC1, ACTL6A, ACTN1, ACTN4, ACTR1A, ACTR2, ACTR3, ACY1, ADA, ADAM10, ADAM15, ADAM9, ADAMTS12, ADAMTSL1, ADAR, ADGRG6, ADH5, ADI1, ADK, ADPRS, ADSL, ADSS2, AEBP1, AGRN, AHCY, AHNAK, AHSA1, AIFM1, AIMP1, AIP, AK1, AK2, AK3, AKAP12, AKR1A1, AKR1B1, AKR1C3, AKR7A2, ALCAM, ALDH16A1, ALDH1A3, ALDH7A1, ALDH9A1, ALDOA, ALDOC, ALYREF, AMIGO2, AMPD2, ANP32A, ANP32B, ANP32E, ANPEP, ANXA1, ANXA2, AP1B1, AP1G1, AP1M1, AP2A1, AP2B1, AP2M1, AP2S1, AP3B1, AP3D1, AP3S1, APEH, APEX1, API5, APLP2, APOB, APOBEC3G, APOD, APP, APPL1, APRT, ARCN1, ARF3, ARFGAP1, ARFIP1, ARG1, ARHGAP1, ARHGAP17, ARHGAP18, ARHGDIA, ARHGDIB, ARHGEF1, ARID4B, ARIH1, ARL3, ARPC1A, ARPC1B, ARPC2, ARPC3, ARPC4, ARPC5, ASAH1, ATG3, ATIC, ATOX1, ATP5F1B, ATP5IF1, ATP6AP1, ATP6AP2, ATP6V1A, ATP6V1B2, ATP6V1G1, ATRN, ATXN10, ATXN2L, AXL, AZGP1, B2M, B3GAT3, B4GALT1, B4GALT4, B4GAT1, BAG2, BAG3, BASP1, BCAM, BCAP31, BCAT1, BCAT2, BCLAF1, BGN, BKGD, BLMH, BLVRA, BLVRB, BMP1, BMS1, BOD1L1, BOLA2, BOP1, BPNT1, BROX, BSG, BTD, BUB3, BZW1, BZW2, C1QBP, C1R, C1S, C3, C4A, CAB39, CACYBP, CAD, CALB2, CALD1, CALM1, CALML5, CALR, CALU, CAND1, CANT1, CANX, CAP1, CAP2, CAPG, CAPN1, CAPN2, CAPNS1, CAPRIN1, CAPS, CAPZA1, CAPZA2, CAPZB, CARM1, CARS1, CASP14, CAST, CAT, CAVIN1, CBFB, CBR1, CBR3, CBX1, CBX3, CBX5, CCAR2, CCBE1, CCDC124, CCDC25, CCDC80, CCL5, CCN1, CCN2, CCN3, CCS, CCT2, CCT3, CCT4, CCT5, CCT6A, CCT7, CCT8, CD109, CD44, CD58, CD59, CD81, CD9, CDC37, CDC42, CDC73, CDH13, CDH2, CDK2, CDV3, CEMIP, CEMIP2, CEP170, CERT1, CFB, CFH, CFI, CFL1, CFL2, CGREF1, CHD4, CHID1, CHMP5, CHORDC1, CHRDL1, CHST14, CHST3, CIAO1, CIAPIN1, CIRBP, CKAP5, CLEC11A, CLIC1, CLIC4, CLINT1, CLIP1, CLN5, CLSTN1, CLTA, CLTB, CLTC, CLU, CMBL, CMPK1, CNBP, CNDP2, CNN2, CNN3, CNOT12, CNP, CNPY2, CNTN3, COCH, COL12A1, COL19A1, COL1A1, COL1A2, COL3A1, COL4A1, COL4A2, COL5A1, COL5A2, COL6A1, COL6A2, COL9A3, COLGALT1, COMP, COPA, COPB1, COPB2, COPE, COPG1, COPS2, COPS3, COPS4, COPS5, COPS6, COPS7A, COPS7B, COPS8, COPZ1, CORO1B, CORO1C, COTL1, COX5B, COX6B1, CPA4, CPE, CPNE3, CPOX, CPPED1, CPSF7, CRIM1, CRIP2, CRK, CRKL, CRYZ, CS, CSE1L, CSF1, CSNK2B, CSPG4, CSRP1, CST3, CSTB, CSTF1, CSTF3, CTBP2, CTBS, CTHRC1, CTNNA1, CTNNB1, CTPS1, CTSA, CTSB, CTSC, CTSD, CTSL, CTSS, CTSZ, CTTN, CUL1, CUL4B, CXCL8, CYCS, CYRIB, CZIB, DAG1, DARS1, DAZAP1, DBI, DBN1, DBNL, DCBLD2, DCD, DCK, DCN, DCPH1, DCPS, DCTN1, DCTN2, DCTN4, DCTPP1, DCUN1D1, DDAH1, DDAH2, DDB1, DDT, DDX1, DDX17, DDX21, DDX23, DDX39B, DDX3X, DDX42, DDX46, DDX5, DDX6, DEK, DENR, DERA, DFFA, DHX15, DHX9, DIAPH1, DIS3, DKC1, DKK1, DKK3, DLD, DLG1, DMKN, DNAH8, DNAJB1, DNAJB11, DNAJB4, DNAJC3, DNAJC7, DNAJC8, DNAJC9, DNASE2, DNM1L, DNMT1, DNPEP, DNPH1, DPP3, DPP7, DPP9, DPYSL2, DPYSL3, DRG1, DSC1, DSC3, DSG1, DSG2, DSP, DSTN, DTD1, DUSP3, DUT, DYNC1H1, DYNC1I2, DYNLL2, DYNLRB2, ECH1, ECHS1, ECI1, ECM1, ECPAS, EDF1, EDIL3, EEA1, EEF1A1, EEF1A2, EEF1B2, EEF1D, EEF1E1, EEF1G, EEF2, EFEMP1, EFHD2, EFNA1, EFTUD2, EHD1, EHD2, EIF1, EIF1AX, EIF2A, EIF2B1, EIF2B2, EIF2S1, EIF2S2, EIF2S3, EIF3A, EIF3B, EIF3C, EIF3D, EIF3E, EIF3F, EIF3G, EIF3H, EIF3I, EIF3J, EIF3K, EIF3L, EIF3M, EIF4A1, EIF4A2, EIF4A3, EIF4B, EIF4E, EIF4G1, EIF4H, EIF5, EIF5A, EIF5B, EIF6, ELAVL1, ELOB, ELOC, EMILIN1, EML2, EML4, ENAH, ENG, ENO1, ENO2, ENOPH1, ENPP2, ENSA, EPB41L2, EPDR1, EPHA2, EPN1, EPPK1, EPRS1, EPS15L1, EPS8L2, ERAP1, ERH, ERO1A, ERP29, ERP44, ESD, ESM1, ESYT1, ETF1, ETFB, ETHE1, EWSR1, EXOSC2, EXOSC9, EXT1, EXT2, EXTL2, EZR, F13A1, FABP5, FAF1, FAH, FAM20B, FAM20C, FAM3C, FAM50A, FARSA, FARSB, FASN, FAT1, FAT3, FBLN1, FBN1, FDPS, FEN1, FERMT2, FH, FHL1, FHL2, FIS1, FKBP10, FKBP1A, FKBP3, FKBP4, FLNA, FLNB, FLRT3, FLT1, FN1, FRAS1, FREM2, FSCN1, FST, FSTL1, FSTL3, FTH1, FTL, FUBP1, FUS, G3BP1, G3BP2, G6PD, GAA, GALNT2, GALNT7, GANAB, GAPDH, GARS1, GART, GBA1, GBE1, GCLC, GCLM, GDA, GDI1, GDI2, GEMIN5, GET3, GFPT1, GFUS, GGCT, GGH, GLA, GLG1, GLO1, GLOD4, GLRX3, GM2A, GMFB, GMPR2, GMPS, GNAL, GNB1, GNPDA1, GNPNAT1, GNS, GOLM1, GOT1, GOT2, GPC1, GPI, GPS1, GRB2, GRHPR, GRN, GRPEL1, GSN, GSPT1, GSR, GSS, GSTK1, GSTO1, GSTP1, GTF2F1, GUSB, GYG1, H2AC4, H2BC12, H4C1, HAGH, HAPLN1, HAPLN3, HARS1, HAT1, HBB, HCFC1, HDGF, HDGFL2, HDHD2, HDLBP, HEBP1, HEBP2, HEXA, HEXB, HGFAC, HGS, HIBADH, HIBCH, HIKESHI, HINT1, HINT2, HK1, HMBS, HMCN1, HMGA1, HMGA2, HMGB1, HMGB2, HMGB3, HMGCS1, HMGN5, HNRNPA0, HNRNPA1, HNRNPA2B1, HNRNPA3, HNRNPAB, HNRNPC, HNRNPD, HNRNPDL, HNRNPF, HNRNPH1, HNRNPH3, HNRNPK, HNRNPL, HNRNPM, HNRNPR, HNRNPU, HNRNPUL1, HNRNPUL2, HPCAL1, HPRT1, HS6ST2, HSD17B4, HSP90AA1, HSP90AB1, HSP90B1, HSPA13, HSPA1A, HSPA4, HSPA5, HSPA8, HSPA9, HSPB1, HSPBP1, HSPD1, HSPE1, HSPG2, HSPH1, HTRA1, HYOU1, HYPK, IARS1, IARS2, ICAM1, ICAM5, IDE, IDH1, IDI1, IFI16, IFIT3, IFT25, IGBP1, IGF2R, IGFBP2, IGFBP3, IGFBP4, IGFBP5, IGFBP6, IGFBP7, IL13RA2, IL1RAP, IL6, IL7R, ILF2, ILF3, IMPA1, IMPDH2, INHBA, IPO5, IPO7, IPO9, IQGAP1, IRF2BPL, IRGQ, ISG15, IST1, ITGA3, ITGB1, ITIH1, ITIH2, ITIH3, ITIH4, ITIH5, ITM2B, ITPA, IWS1, JAG1, JPT1, JPT2, JUP, KARS1, KHDRBS1, KHSRP, KIF5B, KLC1, KPNA2, KPNA3, KPNA4, KPNB1, KTN1, KYNU, L1CAM, L3HYPDH, LACTB2, LAMA1, LAMA4, LAMA5, LAMB1, LAMB2, LAMC1, LAMTOR3, LANCL1, LANCL2, LAP3, LARS1, LASP1, LCP1, LDHA, LDHB, LDLR, LEO1, LGALS1, LGALS3, LGALS3BP, LGMN, LIMA1, LIPA, LMAN2, LMNA, LMNB1, LMNB2, LMO7, LOC102724023, LONP1, LOXL2, LOXL3, LOXL4, LRP1, LRP8, LRPPRC, LRRC47, LRRC59, LRRFIP1, LRSAM1, LSAMP, LSM2, LSM4, LSM6, LSM8, LTA4H, LTBP3, LTBP4, LTF, LUC7L2, LUM, LYAR, LYPLA1, LYPLA2, LYPLAL1, LYZ, LZTFL1, MACF1, MACROD1, MACROH2A1, MAGEA10, MAGEA4, MAGOH, MAN1B1, MAN2A1, MAN2B1, MANBA, MANF, MAP1B, MAP2K1, MAP4, MAPK1, MAPK14, MAPRE1, MARCKS, MARS1, MAT2A, MAT2B, MATR3, MCAM, MCM2, MCM3, MCM6, MCTS1, MDH1, MDH2, MDK, ME1, ME2, MEGF10, MELTF, MEMO1, MESD, MET, METAP2, METRNL, METTL26, MFAP2, MGAT5, MIA, MICA, MIEN1, MIF, MINPP1, MIX23, MMP1, MMP16, MMP2, MMP3, MOB1B, MOB4, MOCOS, MPRIP, MRC2, MRI1, MRPL12, MRTO4, MSN, MT1G, MTA2, MTAP, MTDH, MTHFD1, MTPN, MTREX, MYCBP, MYDGF, MYG1, MYH10, MYH9, MYL12B, MYL6, MYOF, NAA10, NAA15, NAA50, NACA, NAE1, NAGK, NAGLU, NAMPT, NANS, NAP1L1, NAP1L4, NAPA, NARS1, NASP, NAXE, NBL1, NCAM1, NCBP1, NCOA5, NDRG1, NDUFAB1, NDUFV2, NECAP2, NECTIN2, NEDD4L, NEDD8, NENF, NEO1, NEU1, NFASC, NFU1, NHERF1, NHERF2, NHLRC2, NIBAN1, NIBAN2, NID1, NID2, NIT1, NIT2, NLGN2, NLN, NME1, NME2, NMT1, NNMT, NOLC1, NOMO2, NONO, NOP56, NPC2, NPEPPS, NPM1, NQO1, NRDC, NRP1, NRP2, NSFL1C, NT5C, NT5DC1, NT5E, NTM, NUCB1, NUCB2, NUCKS1, NUCLEOLIN, NUDC, NUDCD1, NUDT21, NUDT5, NUMA1, NUP214, NUP93, NUTF2, OAF, OLA1, OLFML2A, OLFML3, OPA1, OSBP, OTUB1, OXCT1, OXSR1, P3H1, P4HB, PA2G4, PABPC1, PABPC4, PABPN1, PACSIN2, PAFAH1B1, PAFAH1B2, PAFAH1B3, PAGE2B, PAGE5, PAICS, PAIP1, PAK2, PAM, PARK7, PARP1, PARVA, PARVB, PAWR, PBDC1, PCBD1, PCBP1, PCBP2, PCDHA6, PCDHB11, PCDHB12, PCDHB5, PCDHGB5, PCDHGC3, PCID2, PCK2, PCMT1, PCNA, PCNP, PCOLCE, PCOLCE2, PCSK1, PCSK1N, PDAP1, PDCD5, PDCD6, PDCD6IP, PDE12, PDGFA, PDIA3, PDIA4, PDIA6, PDLIM1, PDLIM5, PDLIM7, PDPR, PDS5A, PEBP1, PEPD, PFAS, PFDN1, PFDN2, PFDN4, PFDN5, PFDN6, PFKP, PFN1, PFN2, PGAM1, PGD, PGK1, PGK2, PGLS, PGM1, PGM2, PGM3, PGP, PHF5A, PHF6, PHGDH, PHLDB1, PHPT1, PICALM, PIN4, PIR, PITPNA, PITPNB, PITRM1, PKM, PKP1, PLA2G15, PLAA, PLAT, PLAUR, PLBD2, PLCB3, PLEC, PLIN3, PLOD1, PLOD2, PLOD3, PLS1, PLS3, PLTP, PML, PMM2, PNN, PNP, PNPO, PPA1, PPA2, PPCS, PPIA, PPIB, PPID, PPIE, PPIF, PPIH, PPIL1, PPIL4, PPM1F, PPM1G, PPME1, PPP1CB, PPP1CC, PPP1R12A, PPP1R14B, PPP1R7, PPP2CB, PPP2R1A, PPP2R2A, PPP3CA, PPP4C, PPP4R2, PPP5C, PPP6R3, PPT1, PPWD1, PRCP, PRDX1, PRDX2, PRDX3, PRDX4, PRDX5, PRDX6, PREP, PRKAR2A, PRKCSH, PRMT1, PRMT5, PRNP, PROCR, PROS1, PRPF19, PRPF8, PRPSAP2, PRRC1, PRRC2C, PRSS23, PSAP, PSAT1, PSIP1, PSMA1, PSMA2, PSMA3, PSMA4, PSMA5, PSMA6, PSMA7, PSMB1, PSMB2, PSMB3, PSMB4, PSMB5, PSMB6, PSMB7, PSMB9, PSMC2, PSMC3, PSMC4, PSMC5, PSMC6, PSMD1, PSMD11, PSMD12, PSMD13, PSMD14, PSMD2, PSMD3, PSMD4, PSMD5, PSMD6, PSMD7, PSMD8, PSMD9, PSME1, PSME2, PSME3, PSPC1, PSPH, PTBP1, PTGES3, PTGFRN, PTGR1, PTK7, PTMA, PTMS, PTN, PTPA, PTPN1, PTPN11, PTPN23, PTPRF, PTPRG, PTPRJ, PTPRK, PTPRS, PTRHD1, PTX3, PUF60, PURA, PURB, PVR, PXDN, PYGB, PYGL, QARS1, QDPR, QPCT, QSOX1, QSOX2, RAB10, RAB11B, RAB14, RAB1A, RAB5C, RAB6A, RAB7A, RABGGTA, RAC1, RACK1, RAD23A, RAD23B, RAI14, RAN, RANBP1, RANBP2, RANBP3, RANGAP1, RARS1, RBBP4, RBBP7, RBM12, RBM25, RBM8A, RBMX, RCC1, RCC2, RCN1, RCN2, RCN3, RDX, RECQL, REXO2, RGS10, RHOA, RIDA, RMDN1, RNASET2, RNF2, RNH1, RNMT, RNPEP, RO60, ROBO1, ROBO4, ROCK2, RPA1, RPA2, RPL10, RPL10A, RPL12, RPL13, RPL14, RPL15, RPL17, RPL18, RPL18A, RPL22, RPL23A, RPL24, RPL26, RPL27, RPL28, RPL3, RPL30, RPL31, RPL32, RPL34, RPL35, RPL35A, RPL4, RPL5, RPL6, RPL7, RPL7A, RPL8, RPL9, RPLP0, RPLP1, RPLP2, RPRD1B, RPS10, RPS11, RPS12, RPS13, RPS14, RPS15A, RPS16, RPS17, RPS18, RPS19, RPS2, RPS20, RPS21, RPS24, RPS25, RPS26, RPS27A, RPS27L, RPS28, RPS3, RPS3A, RPS4X, RPS5, RPS6, RPS7, RPS8, RPS9, RPSA, RRBP1, RRM1, RRM2B, RRP9, RSU1, RTCB, RTN4, RTRAF, RUVBL1, RUVBL2, S100A11, S100A13, S100A16, S100A4, S100A6, S100A9, SAE1, SAFB, SARNP, SARS1, SART1, SBDS, SBSN, SCP2, SCRN1, SCYL2, SDC4, SDCBP, SDF4, SDHAF2, SEC13, SEC22B, SEC23A, SEC24A, SEC24C, SEC31A, SEMA3A, SEMA3B, SEMA3C, SEMA4C, SEMA7A, SEPHS1, SEPTIN11, SEPTIN2, SEPTIN6, SEPTIN7, SEPTIN8, SEPTIN9, SERBP1, SERPINA1, SERPINA3, SERPINA5, SERPINB1, SERPINB12, SERPINB2, SERPINB3, SERPINB6, SERPINB7, SERPINB8, SERPINE1, SERPINE2, SERPINF1, SERPINH1, SERPINI1, SET, SEZ6L2, SF1, SF3A1, SF3A2, SF3A3, SF3B1, SF3B2, SF3B3, SF3B4, SF3B5, SF3B6, SFN, SFPQ, SFRP1, SGCE, SGTA, SH3BGRL, SH3BGRL3, SH3KBP1, SHC1, SHMT2, SIAE, SIL1, SIRPA, SKP1, SLC1A5, SLC39A10, SLC3A2, SLIT2, SLITRK6, SLK, SMAP1, SMARCC1, SMARCE1, SMOC1, SMS, SMYD5, SNCA, SND1, SNRNP200, SNRNP70, SNRPA, SNRPA1, SNRPB, SNRPB2, SNRPC, SNRPD1, SNRPD2, SNRPD3, SNX1, SNX12, SNX2, SNX27, SNX6, SOD1, SOD2, SOD3, SORCS1, SORD, SP100, SPAG9, SPARC, SPOCK1, SPON2, SPP1, SPR, SPTAN1, SPTB, SPTBN1, SRGAP1, SRI, SRM, SRP54, SRP68, SRP72, SRP9, SRPX, SRPX2, SRRT, SRSF1, SRSF2, SRSF3, SRSF6, SSB, SSBP1, SSRP1, ST13, STAM, STAMBP, STAU1, STC1, STC2, STIP1, STK10, STMN1, STRAP, STRN, STUB1, STX12, STX3, STX7, SUB1, SUCO, SUGT1, SUMF2, SUMO1, SUMO3, SUPT16H, SUPT5H, SUSD5, SWAP70, SYNCRIP, TAF15, TAGLN, TAGLN2, TALDO1, TARS1, TATDN1, TBCA, TBCB, TBL1XR1, TCEA1, TCEAL3, TCERG1, TCOF1, TCP1, TES, TFAM, TFG, TFRC, TGFB1, TGFB2, TGFBI, TGM2, TGM3, TGOLN2, THBS1, THBS3, THBS4, THOP1, THRAP3, THUMPD1, THYN1, TIAL1, TIE1, TIGAR, TIMP1, TIMP2, TINAGL1, TIPRL, TJP2, TKFC, TKT, TLE1, TLN1, TLN2, TMA16, TMEM132A, TMOD3, TMPO, TNC, TNFRSF11B, TNFRSF1A, TNFRSF21, TNPO1, TOMM70, TOR1B, TP53I3, TPD52, TPD52L2, TPI1, TPM1, TPM2, TPM3, TPM4, TPP1, TPR, TPT1, TRA2B, TRAP1, TRIM25, TRIM28, TRIOBP, TRIP10, TRIR, TRNT1, TSKU, TSN, TSNAX, TSPAN14, TSPAN4, TTC1, TTLL12, TTYH3, TUBA1A, TUBA4A, TUBAL3, TUBB, TUBB2A, TUBB3, TUBB4B, TUBB6, TUFM, TWF1, TWF2, TWSG1, TXN, TXNDC12, TXNDC17, TXNDC5, TXNL1, TXNRD1, TXNRD2, TYMS, U2AF1, U2AF2, UAP1, UBA1, UBA2, UBA3, UBAP2L, UBE2A, UBE2E2, UBE2G1, UBE2H, UBE2I, UBE2K, UBE2L3, UBE2L6, UBE2M, UBE2N, UBE2R2, UBE2V1, UBE2Z, UBLCP1, UBQLN1, UBR4, UBXN1, UCHL3, UCHL5, UFC1, UFM1, UGGT1, UGP2, ULBP2, UROD, USO1, USP10, USP14, USP15, USP39, USP5, USP7, VAMP7, VAPA, VARS1, VASN, VASP, VAT1, VBP1, VCAN, VCL, VCP, VEGFC, VGF, VIM, VPS25, VPS26A, VPS29, VPS35, VPS45, VPS4B, VTA1, WARS1, WASHC2C, WDR1, WDR12, WDR5, WDR82, WNK1, XPNPEP1, XPO1, XPOT, XRCC5, XRCC6, XRN2, XYLT1, YARS1, YBX1, YBX3, YKT6, YTHDF2, YTHDF3, YWHAB, YWHAE, YWHAG, YWHAH, YWHAQ, YWHAZ, ZFR, ZNF207, ZPR1, ZRANB2, ZYX

Column: 12964_2025_2361_MOESM1_ESM.xlsx-protein_DE_A375_secretome-GeneName_1
Genes (396): AAMDC, AARS1, ABCE1, ABHD14B, ABRACL, ACAA2, ACAT1, ACAT2, ACBD3, ACO1, ACO2, ACOT2, ACP1, ACTR2, ACTR3, ACY1, ADAMTSL1, ADI1, ADK, ADSL, AHSA1, AIMP1, AK1, AK2, AK3, AKR1A1, AKR1B1, AKR1C3, ALDH7A1, ANP32E, AP1B1, AP2A1, AP2S1, AP3B1, AP3D1, APEH, APEX1, APRT, ARCN1, ARFGAP1, ARHGAP18, ARHGDIB, ARL3, ARPC1A, ARPC1B, ARPC2, ARPC4, ATIC, ATP5F1B, ATXN10, BASP1, BCAT2, BLVRA, BLVRB, BOLA2, BROX, BZW1, C1QBP, CAB39, CALB2, CAP2, CAPN1, CAPN2, CAPNS1, CARS1, CAVIN1, CBR1, CBR3, CCDC124, CCN3, CCS, CFB, CFL1, CFL2, CHORDC1, CIRBP, CLIC1, CLIC4, CLU, CMBL, CNDP2, CNN2, CNOT12, COPA, COPB1, COPE, COPG1, CORO1B, CORO1C, CPA4, CPOX, CPPED1, CRIP2, CRK, CRKL, CS, CSE1L, CSRP1, CSTB, CTTN, CUL4B, DARS1, DDAH1, DDAH2, DDX1, DDX17, DDX39B, DDX42, DDX46, DIS3, DKK1, DLD, DLG1, DNAJB4, DNAJC9, DNPEP, DNPH1, DPP3, DPYSL2, DSTN, DUSP3, DYNLRB2, ECH1, ECHS1, ECI1, EEF1A1, EEF1A2, EEF1D, EFEMP1, EFHD2, EIF1, EIF2A, EIF2B2, EIF4A1, EIF4A2, EIF4G1, EIF6, ELOC, EML4, ENO2, EPPK1, EPRS1, ESYT1, ETFB, FAH, FARSB, FDPS, FERMT2, FH, FHL1, FIS1, FKBP1A, FKBP3, FLNA, FLNB, FSTL1, FSTL3, G6PD, GART, GBE1, GCLM, GDA, GET3, GFUS, GMFB, GOT1, GOT2, GRHPR, GRPEL1, GSTK1, GSTO1, GSTP1, HIBADH, HIBCH, HINT2, HMBS, HMGCS1, HNRNPR, HPRT1, HSPA9, HSPBP1, HSPE1, IARS2, IDH1, IDI1, IFI16, IL6, IPO7, IQGAP1, ISG15, ITPA, JPT1, KTN1, KYNU, LACTB2, LANCL1, LANCL2, LASP1, LCP1, LGALS1, LGALS3, LIMA1, LMNB2, LMO7, LOC102724023, LONP1, LRRC59, LTA4H, LUM, LYPLAL1, LZTFL1, MANF, MAP1B, MAPK1, MAPK14, MAPRE1, MARCKS, MAT2A, MATR3, MCM6, MDH2, ME2, MIX23, MMP3, MPRIP, MRPL12, MT1G, MYH10, MYH9, MYL12B, MYL6, MYOF, NAE1, NAGK, NAMPT, NAPA, NARS1, NAXE, NDUFAB1, NECAP2, NEDD8, NFU1, NIBAN1, NIBAN2, NIT2, NLN, NME2, NMT1, NNMT, NRDC, NSFL1C, NT5C, NT5DC1, NTM, NUDCD1, NUDT5, OLA1, OPA1, OXCT1, OXSR1, PAFAH1B2, PAFAH1B3, PAIP1, PAK2, PARP1, PARVA, PDE12, PDLIM1, PEPD, PFKP, PFN1, PGAM1, PGK1, PGM1, PGM2, PGM3, PHPT1, PICALM, PLAA, PLIN3, PLS1, PLS3, PNP, PNPO, PPA1, PPA2, PPCS, PPIF, PPIL1, PPME1, PPP1CB, PPP1R14B, PRDX3, PRDX5, PRDX6, PRKAR2A, PSAT1, PSMD2, PSME1, PTGES3, PTGR1, PTPA, QARS1, QDPR, RAB6A, RANGAP1, RGS10, RNH1, RNPEP, RPL28, RPS12, RPS21, RPS26, RSU1, RTCB, RTRAF, SBDS, SCYL2, SEC22B, SEC23A, SERPINB1, SERPINB2, SERPINB6, SERPINB7, SERPINB8, SERPINE1, SET, SFN, SGTA, SH3BGRL, SHMT2, SNX6, SOD2, SPR, SRP68, SSB, SSBP1, STC1, STC2, STUB1, STX3, STX7, SUB1, SUPT16H, SUPT5H, SYNCRIP, TAGLN, TAGLN2, TALDO1, TARS1, TCEA1, TES, TGM2, THOP1, TIGAR, TKT, TLE1, TNFRSF11B, TPD52, TPD52L2, TRAP1, TRIM25, TRNT1, TUBB3, TUFM, TWF2, TXNL1, TXNRD1, TXNRD2, U2AF2, UAP1, UBE2A, UBE2E2, UBE2I, UBE2K, UBE2L3, UBE2M, UBQLN1, UCHL3, UCHL5, UROD, USP10, USP14, USP15, USP5, VAPA, VARS1, VAT1, VCAN, VCL, VEGFC, WARS1, WDR1, XPOT, YARS1, YWHAH

Column: 12964_2025_2361_MOESM1_ESM.xlsx-protein_DE_A375_secretome-GeneName_2
Genes (378): A2M, ACAN, ACP5, ADAM10, ADAM9, AEBP1, ALDH1A3, ANXA1, ANXA2, APLP2, APOD, APP, ARG1, ARHGAP17, ARID4B, ATOX1, ATP6AP1, ATP6AP2, ATP6V1A, ATRN, AZGP1, B2M, B3GAT3, B4GALT4, B4GAT1, BAG3, BGN, BLMH, BMP1, BOD1L1, BSG, C4A, CALML5, CALR, CALU, CANT1, CANX, CAPRIN1, CAPS, CASP14, CAT, CCN2, CCT3, CCT5, CCT6A, CCT7, CD109, CD44, CD58, CD59, CD9, CDH13, CEMIP, CEMIP2, CEP170, CFI, CGREF1, CHID1, CHST14, CHST3, CLEC11A, CLIP1, CLSTN1, CLTA, CNP, CNPY2, CNTN3, COCH, COL19A1, COL1A1, COL1A2, COL3A1, COL4A1, COL4A2, COL5A2, COL6A1, COL6A2, COL9A3, COLGALT1, COMP, COTL1, CPE, CPNE3, CPSF7, CRIM1, CSPG4, CTHRC1, CTSD, CTSZ, DAG1, DCBLD2, DCD, DCN, DCPS, DDX3X, DKC1, DKK3, DMKN, DNAH8, DNAJB11, DNAJC3, DNAJC7, DNASE2, DNM1L, DNMT1, DPP7, DSC1, DSG1, DSP, DUT, ECM1, EFNA1, EIF3J, EMILIN1, ENPP2, ERAP1, EXTL2, F13A1, FAM20B, FAM20C, FAT1, FAT3, FBLN1, FKBP10, FLRT3, FLT1, FN1, FREM2, FSCN1, FST, FTL, FUBP1, FUS, GALNT2, GANAB, GBA1, GLA, GLG1, GM2A, GNAL, GNB1, GOLM1, GPC1, GRB2, GRN, GSN, GUSB, H2AC4, H2BC12, H4C1, HAPLN1, HAPLN3, HARS1, HBB, HDGFL2, HEXA, HEXB, HGFAC, HMCN1, HMGA1, HMGA2, HS6ST2, HSP90B1, HSPA4, HSPG2, HSPH1, HTRA1, HYOU1, ICAM1, ICAM5, IGF2R, IGFBP2, IGFBP3, IGFBP5, IL13RA2, IL1RAP, IST1, ITGB1, ITIH1, ITIH2, ITIH3, ITIH4, ITIH5, ITM2B, IWS1, JAG1, JUP, KLC1, LAMA4, LAMB1, LAMB2, LAMC1, LDLR, LEO1, LGALS3BP, LMAN2, LMNA, LOXL2, LOXL3, LOXL4, LRP1, LRP8, LSAMP, LTBP3, LTF, LUC7L2, LYZ, MAGEA4, MAN1B1, MCAM, MEGF10, MELTF, MESD, MFAP2, MGAT5, MIA, MICA, MINPP1, MMP16, MMP2, MRC2, MRTO4, MYDGF, NAGLU, NAP1L1, NASP, NBL1, NCAM1, NECTIN2, NEO1, NID1, NLGN2, NOLC1, NOMO2, NRP2, NUCB1, NUCB2, OAF, OLFML2A, OLFML3, P3H1, P4HB, PAGE2B, PAM, PARVB, PCDHA6, PCDHB11, PCDHB5, PCDHGB5, PCDHGC3, PCOLCE, PCOLCE2, PCSK1, PCSK1N, PDCD6IP, PDIA3, PFDN5, PKP1, PLA2G15, PLAT, PLBD2, PLOD1, PLOD3, PLTP, PPIB, PPID, PPP2R2A, PPT1, PRKCSH, PRNP, PSAP, PSMB4, PSMB5, PSMB7, PSME3, PTGFRN, PTK7, PTN, PTPRF, PTPRG, PTPRJ, PTPRS, PURA, PVR, PXDN, PYGB, QSOX2, RAD23B, RBBP4, RCN1, RCN3, RDX, RNASET2, ROBO1, ROBO4, RPL10A, RPL12, RPLP0, RPLP2, RPS11, RPS18, RPS27A, S100A13, S100A16, S100A4, S100A9, SBSN, SDC4, SDF4, SEMA3A, SEMA3B, SEMA4C, SEMA7A, SEPTIN11, SEPTIN8, SEPTIN9, SERPINA1, SERPINA3, SERPINA5, SERPINB12, SERPINB3, SERPINE2, SERPINF1, SERPINI1, SEZ6L2, SF3B2, SFRP1, SGCE, SIRPA, SLC1A5, SLC3A2, SLIT2, SLITRK6, SLK, SMARCC1, SMARCE1, SNRNP70, SNRPA, SNRPD2, SOD3, SORCS1, SPARC, SPOCK1, SPON2, SRPX, SRPX2, SRSF1, SRSF2, STIP1, SUSD5, TCOF1, TCP1, TGFB1, TGM3, TGOLN2, THBS1, THBS3, THBS4, TIMP1, TIMP2, TMEM132A, TNC, TNFRSF1A, TNFRSF21, TOR1B, TPR, TSPAN4, TXNDC5, UBAP2L, UGGT1, UGP2, ULBP2, VASN, VBP1, VGF, XRCC5, XYLT1, YWHAE

Column: 12964_2025_2361_MOESM2_ESM.xlsx-LIST_COMMON_DE_EVs_A375-M14-A375_BiR_UP_M14_BiR_UP
Genes (173): ABCG2, ACTR10, AIMP1, ALDH3A2, AP3S1, APEX1, API5, APMAP, ARRB1, ATE1, ATP6V1C1, ATXN2L, BCCIP, BZW1, CARM1, CBX3, CDK11B, CHD4, CLIP2, CORO2A, CPSF3, CTPS1, DDX1, DHX29, DNAJC2, DNMT1, DRG1, DTYMK, ECE1, EEA1, EEF1D, EEF1E1, EEF1G, EIF2AK2, EIF2S1, EIF2S2, EIF2S3, EIF3A, EIF3B, EIF3F, EIF3H, EIF3L, EIF4G1, EIF5B, EMG1, EPPK1, EPRS1, EXOSC1, FAM91A1, FARSB, FLII, FMR1, FOSL1, FXR1, FXR2, GALE, GEMIN5, GFM1, GMPPB, GMPS, HDGF, HDLBP, HEXIM1, HNRNPAB, HOOK3, HSPA14, HSPB1, HUWE1, IFI16, IGF2BP1, IGF2BP3, ILKAP, IMP4, KARS1, KIF5A, KIF5B, KLC2, LMNA, LMNB1, LSM12, MALT1, MAT2A, MRPL43, MRTO4, MSH2, MSH6, MTREX, NAA10, NAA15, NAA30, NACA, NAE1, NAMPT, NARS1, NNMT, NPC1, NPM1, NUCLEOLIN, NUDCD1, OAT, OGFOD1, PABPC1, PAPSS1, PAXBP1, PCNP, PLEC, PLEKHF1, PMM1, PODXL, PPM1G, PPP6R3, PRKCI, PRPS1, PRRC2C, PSPC1, PTPN12, PUF60, PUM2, PURA, PUS7, QARS1, RABGGTA, RBM4, RECQL, RNH1, RPL12, RPL36AL, RPL38, RPLP0, RPRD1A, RPS28, RRBP1, RRM2B, SARS1, SERBP1, SET, SLC12A4, SMC1A, SMC3, SNRPA1, SNX2, SNX6, SPTAN1, SPTBN1, SRP54, SRP68, SRPK2, STAT3, STAU1, STRN, SYNCRIP, TARS1, TBL2, TCEA1, TFAP2C, TRPV2, TUBB3, U2AF2, UBA2, UBA6, UGDH, UNC13D, UPF1, USP10, USP15, USP47, WDR43, WDR46, WDR77, ZC3H15, ZCCHC17, ZFPL1, ZNF207

Column: 12964_2025_2361_MOESM2_ESM.xlsx-LIST_COMMON_DE_EVs_A375-M14-A375_BiR_DOWN_M14_BiR_DOWN
Genes (303): ABCB1, ABCC4, ABLIM3, ACAN, ADGRE2, ADGRE5, ADGRG1, AKT2, AMOTL1, ANAPC7, ANGEL1, ANKRD13D, APC, APPL1, APPL2, ARF3, ARF4, ARFGAP1, ARPC2, ATP11C, ATP2B4, AZI2, BACE2, BAG5, BAIAP2, BBS5, BIN3, BLTP1, BROX, C5, CACYBP, CAMK4, CAPN7, CASK, CC2D1A, CC2D1B, CCM2, CD109, CD276, CD59, CD81, CD99L2, CDC27, CDH19, CDK2, CELSR2, CETN2, CFAP36, CFAP97, CFL2, CHMP1A, CHMP1B, CHMP2A, CHMP2B, CHMP3, CHMP4A, CHMP4B, CHMP5, CHMP6, CHURC1, CNNM3, COBLL1, COL18A1, COL4A2, COL6A1, CRISPLD1, CSK, CSNK1E, CTNNB1, CTSZ, CTTN, CXADR, CYFIP1, DAG1, DBN1, DBNL, DCLK1, DIP2A, DIP2B, DIP2C, DNAJB2, DNAJB6, DNAJC7, DNASE1L1, DOCK10, DPH1, DPH2, DTX3L, EGLN1, EHD3, EML2, ENTR1, EPN2, EPS15, EPS8, ETAA1, EVA1B, EVI5L, FAM234A, FAT1, FGFBP2, FLOT1, FLOT2, FLVCR1, FN1, FRA10AC1, GGA1, GGA3, GPRC5B, GPSM1, GRB10, GRB2, HAPLN1, HBB, HIF1AN, HMCN1, HROB, HSD17B4, HSPA1A, HSPA2, HSPA8, IDI1, IFFO2, IGSF3, IKBKG, IL16, IL1RAP, IRF4, IST1, ITGA5, ITGAV, ITGB8, JCHAIN, KCNAB2, KHNYN, KIF4A, LAMA4, LAMB1, LAMC1, LHFPL2, LIMA1, LRRC8A, LSAMP, MAP3K6, MAP4K4, MARVELD1, MICALL1, MINDY3, MINK1, MLF2, MMP14, MPDZ, MRTFA, MYH10, MYO1D, MYO5A, N4BP1, NCS1, NEU3, NF2, NHERF1, NHERF2, NID1, NME4, NOTCH2, NRP2, NUDT15, ORC5, PACSIN2, PALM2AKAP2, PALS1, PARP10, PATL1, PCDHGA10, PCDHGC3, PDCD2, PDCD6, PDCD6IP, PDE8A, PEX5, PHLDB2, PIN1, PJA2, PKHD1L1, PKN1, PLCB3, PLCD1, PLEKHO2, PLPP1, PLTP, PLXNC1, PMEL, POC1A, PPFIBP2, PRNP, PSMD9, PTPA, PTPRJ, PYGL, RAB11A, RAB12, RAB1A, RAB22A, RAB2A, RAB31, RAB38, RAB5A, RAB5B, RAB7A, RABGAP1L, RAP2A, RAP2B, RDX, RELA, RELCH, RHEB, RHOF, RIN3, RNF114, RNF216, RNF31, RPAP2, RTN4RL2, SCARB1, SCP2, SCYL1, SERINC3, SERPINE2, SH3GL1, SHISA2, SIRPA, SLC12A2, SLC16A6, SLC19A1, SLC19A2, SLC1A4, SLC1A5, SLC39A1, SLC39A10, SLC39A6, SLC3A2, SLC44A1, SLC5A3, SLC7A5, SMYD3, SNAP23, SNAP29, SNX17, SNX33, SPARC, ST13, STAMBP, STX10, SYNM, TAOK3, TBC1D7, TBK1, TDRD3, TENM3, TIMP3, TNIK, TOLLIP, TOM1, TOM1L2, TRAFD1, TRIM32, TSG101, TSPAN4, TTC28, TTYH3, TYK2, UBL5, ULK3, UNC45A, USP8, UTRN, UXS1, VPS25, VPS26A, VPS28, VPS29, VPS36, VPS37B, VPS37C, VPS4A, VPS4B, VSNL1, VTA1, WASF2, WASHC2A, WASHC2C, WASHC3, WASHC4, WASHC5, WASL, WDR91, YKT6, YRDC, YTHDF2, ZC3H13, ZDBF2, ZFYVE19, ZNHIT2
